Paper: PMC3953241
Gene lists read by software from the paper's tables and supplementary files (Rummagene). Names were converted to human gene symbols, whatever the organism studied; row order is not kept.

Column: 1472-6807-13-S1-S2.nxml--Protein
Caption: to identify possible bottlenecks and points to be improved to enhance computational efficiency. Table **6**  Percentage of the time spent performing the main operations in RRTADKLAODAPNS3DDTGroELATPLTFIBSHKCAverage
Genes (7): ADK ATP8A2 DAP DDT IL4I1 KRAS LTF
